Gene lists read by software from the paper's tables and supplementary files (Rummagene). Names were converted to human gene symbols, whatever the organism studied; row order is not kept.

Genes (47): FOXP3 IGF2 CXCL13 TAP1 IL2RG CD8A CD2 GBP1 ALOX5AP CCR1 CXCL11 CXCL9 CCL18 UBD CD79A CD38 SLAMF6 CD3E CD48 GPR171 GZMB GNLY AIM2 S1PR4 APOL6 PLAAT4 CTSW FPR1 CCL5 SLAMF7 CD27 MZB1 IL7R IDO1 PDCD1LG2 TNFSF13B PLA2G2D GBP5 CCL19 CTSS SIRPG BATF2 CD3G SELL CCL8 ETV7 GBP4
Column: aging-12-103199-s003..xlsx-Supplementary_Table_6-Supplementary_Table_6_The_prognostic_48_DEGs_were_validated_in_ICGC_dataset
Caption: expression values, and further analyses validated seven genes (p<0.05, Figure 5A–5G) associated with prognosis (**Supplementary Table 6**)

Genes (37): GNLY ALOX5AP CD2 TAP1 FOXP3 CD3G CD8A IL2RG CCL8 TNFSF13B SLAMF6 CXCL11 SELL IDO1 CXCL13 SLAMF7 CCL19 CCL5 IL7R PDCD1LG2 FPR1 S1PR4 CTSS GBP5 GBP1 GBP4 CTSW CXCL9 UBD APOL6 CD27 CCL18 CD48 CD79A CD38 CCR1 CD3E
Column: aging-12-103199-s001..xlsx-SupplementaryTable_4_PPInetwork-node1
Caption: and other immune-related genes. The connected nodes for each gene intersection are listed in **Supplementary Table 4**

Genes (34): HLA-F CXCL11 CTSS SLAMF7 BATF2 CTSW CCL19 GZMB GNLY S1PR4 IL7R GBP5 FPR1 SIRPG PDCD1LG2 TNFSF13B CD3E GBP1 CD2 CXCL13 CD27 CD38 CD8A IDO1 AIM2 IL2RG FOXP3 SELL CD79A CXCL9 SLAMF6 CCR1 CCL8 PLAAT4
Column: aging-12-103199-s001..xlsx-SupplementaryTable_4_PPInetwork-node2
Caption: and other immune-related genes. The connected nodes for each gene intersection are listed in **Supplementary Table 4**

Genes (48): MZB1 CCL8 CD3E CXCL13 CTSS SLAMF6 GBP4 IL7R TNFSF13B PLAAT4 GPR171 SIRPG CCL5 CCR1 S1PR4 CD2 APOL6 CD48 CCL19 CCL18 PLA2G2D FPR1 GBP1 IDO1 CD38 PDCD1LG2 CD3G BATF2 CTSW CD79A HLA-F SLAMF7 SELL GZMB ALOX5AP UBD IGF2 GNLY CXCL9 TAP1 GBP5 CD8A CD27 AIM2 CXCL11 ETV7 IL2RG FOXP3
Column: aging-12-103199-s002..xlsx-Supplementary_Table_3-Supplementary_Table_3_A_total_of_48_DEGs_were_shown_to_predict_overall_survival
Caption: of each DEG, a total of 48 genes were shown to predict overall survival (**Supplementary Table 3**)

Paper: PMC7343445
